Paper: PMC8247186
Gene lists read by software from the paper's tables and supplementary files (Rummagene). Names were converted to human gene symbols, whatever the organism studied; row order is not kept.

Column: 13059_2021_2406_MOESM5_ESM.xlsx-Sheet1-Gene_name
Caption: a colorectal cancer patient and performed SMOOTH-seq on 96 cells. By requiring at least **5**  Additional file 5: Table S4. Describes SVs in CRC
Genes (1090): SMAD3, ACER3, CCDC183, KIAA2012, FAM234B, CLIC5, MPPED1, HERC2, SYT1, CEP72, RBBP8NL, ZFR2, PTPN6, DOCK10, DOCK1, RICTOR, B4GALT1, SORCS2, RIN3, RPA2, MSH3, GPR137B, GALNT2, PXDN, TTLL8, PTPRA, ST3GAL3, TVP23A, MARS1, PPP1R36, FAM135B, KHDRBS2, HS3ST3A1, LHFPL6, WT1, ARIH2, BAGE, HELZ2, CLEC12A, CCSER1, ATP11A, NXN, ESPNL, PI4K2B, ZNF880, NEK10, CELSR1, KLHL18, SOX5, GNPTAB, SIRPB1, PARVB, DGKG, PHF2, FGF14, DYNC2I1, SLCO1B3, R3HDM2, PDZRN4, PDE7B, DCC, IQCH, SSH1, IGF2R, CAMK1D, IL16, SIMC1, HECTD4, GCN1, ZNF717, GALM, CFAP418, NPR3, RASA3, CALCR, PAFAH1B1, MGAM, CCNJL, XIRP2, RTCB, GRID2IP, AFAP1L1, NLRP13, DLC1, ADCK5, SMOC2, FNDC3B, KCMF1, NAA60, STX18, MDM2, SLC19A2, EPG5, CTNND2, ZDHHC20, RIGI, STARD13, ANXA9, CCDC170, SPATA17, ITSN2, PEPD, CARS2, PRKAR1B, TRNT1, INPP5F, CACNA2D1, ANKRD24, KLHDC1, ITGA11, LHFPL3, ABCC5, GLIS1, PPP1R13L, FSTL4, IGF1, ZNF891, MAPKAPK5, MARCO, ZNF470, TGFBR3, TCAF2, NLGN1, CHPT1, VGLL4, NRXN1, MRPS18A, ITPR2, GYPE, HYDIN, TCF4, SPAG16, INPP5D, DMD, PELI2, MMP16, CNTN4, SNRNP70, FRAS1, NDST4, PRPF6, CDC42BPA, CCN4, MLPH, SMOC1, LRRC27, PRR5-ARHGAP8, PTPRD, CTIF, HCN1, ELOVL5, PDHX, GRID2, DAB1, PPP1R12B, WAPL, CCDC126, ENTREP2, DOK6, WDR86, NDUFB4, TCF12, FAM20C, LTBP1, CSMD1, FTO, SPACA9, GPHN, NKAIN3, CEP83, SLC22A16, MTNR1A, ZNF707, GRIA4, RIMBP2, GSG1L, KREMEN1, CYP4F11, KALRN, ZNF573, RGSL1, NOS1AP, CACNA1H, SPIRE1, ANP32E, GAK, SDF4, LOC100996750, FSCN2, KLHL32, PSMF1, CREBBP, MBOAT7, EFEMP1, LDHAL6A, SYN3, DHRS4L2, SPIDR, CDH13, UNC5D, FLRT2, MACROD2, KLKB1, RPTOR, SH3BP5, ADRA1B, ZFPM2, CDH4, METTL24, BAGE4, CYB5R3, CTNNA2, LEPR, GALNT15, SLC6A5, TSNARE1, BFSP2, ARHGAP44, RPS10-NUDT3, TENM2, BRAF, TMEM164, SLC43A2, PGGHG, TLK2, PSMA8, ABCC9, CTDP1, CBLC, PTPRT, SLC24A2, ZSCAN29, COL5A1, NLRP4, SWAP70, RYR2, RNASE10, PDS5B, FBXL20, TMEM259, ESRRB, LARGE1, TAP2, PDE2A, AP3S2, CACNB4, CYBC1, MYO3A, IHO1, NSMF, SLC66A2, MKLN1, LIN54, AK3, DISP2, ADGRL3, HSD17B11, INPP5E, ZNF536, SERPINF2, CRYZ, VIRMA, ACSBG2, S100Z, SCIMP, SPECC1L, PAGE1, ING5, AP3D1, ARHGAP42, C1RL, CNTRL, PRKAR1A, CTNNA3, RBFOX3, DLGAP1, LHX9, SLC1A1, TMEM242, PDE4C, PRKCE, GXYLT1, WNK1, RAB11FIP4, PABIR2, ARHGAP24, PPP3R1, LRCH3, PATJ, VIPR2, GRIN3A, DSCAM, RAI14, SUN1, ART1, ABCB5, WDR25, NCKAP5, LRRC74A, AP2A2, SERPINE3, TMED2, MARCHF1, DUSP22, PRH1, NALCN, PABPC3, SLC25A26, KIF16B, KRTAP4-11, ACOT13, FILIP1L, NUTM1, ZNF730, CRTC1, CHL1, ANKRD33B, BRSK2, CEACAM3, CDK5RAP2, SENP5, ANO2, GIGYF2, NSG1, LHPP, SCFD2, IGLL5, CLSTN2, MYO1D, FGD6, PDE4DIP, ACSM3, YTHDC2, MUC3A, TBCA, SNPH, ZNF787, ZNF236, SEPTIN14, CROCC2, MTUS2, RPP14, EIPR1, THSD7B, CAPN5, DLGAP2, ATAD5, IQCE, PSPC1, GABBR2, PTAFR, TAS2R46, UTRN, CACNA1C, CLEC1A, RBM19, ULK4, CREB3L2, SLC35F1, TESC, CNTNAP4, SGPL1, MLC1, IQCJ-SCHIP1, PCYT1A, TEX29, C1orf105, IMMP2L, NAV3, HTR3B, CCDC77, ITFG2, MED12L, PRKN, DNER, IRAG2, ADAT1, CUL1, CDK15, ARPIN-AP3S2, GP6, PNCK, ZNF99, QPCT, MIPEP, RAB11FIP3, ZNF823, DDX1, OR2L13, MOV10L1, PLXNA4, CARM1, VSTM2L, HEATR4, HTD2, NGEF, CFAP61, KIF24, SLC41A2, SCARB1, EIF3B, VCF2, DIP2C, PRKG2, IRAK2, AFAP1, NCOR2, SNX9, CHURC1-FNTB, LOC112268354, GRHL2, FYB2, DENND4C, ADCY1, TUSC3, ROBO1, PEX5, ADGRE3, IL1RAPL1, HDAC9, RABGEF1, HHAT, PAM16, GOLGA6L10, TTC34, BANP, MUC5AC, ADAMTSL1, SLC38A6, PSCA, TTLL11, PPA1, KRTAP4-3, DCT, ANKRD30A, CAB39L, C4orf50, EPHA4, TNS1, PCSK5, TRPM3, MUC12, PCGF6, GALNT17, ALG12, CLEC4M, TOP3A, TMEM255B, CDH23, TRNAU1AP, KDSR, CMTM7, GPI, SLC38A9, SYT9, ABCD2, SYNPR, SCHIP1, LRP1B, TADA2A, FOXN3, PCDH15, CSNK1A1, CHRM3, CDC123, TBC1D5, LAMA3, GRIK2, KIAA0825, PRUNE2, SCNN1D, PDGFD, TMPRSS13, SEPTIN7, CFAP54, HMGB1, IL15, IMPA1, PHF21B, TMEM178B, PTPRH, PADI1, COL4A2, CHST8, MAD1L1, PCNT, DNAJC5, IL19, FAM185A, DAP, KIF4A, MAPK10, RAD52, OPRL1, BIVM-ERCC5, ARHGAP8, EXO5, PARP4, MROH2A, P4HA1, PDE11A, SIRAL2, OSBPL10, DCST2, ARID3A, DRAM1, SLC25A16, ZC3H3, BRAP, CSNK1G3, RNGTT, MS4A4E, SRPK2, ST3GAL1, RFTN1, DEPDC4, TCF3, CDH12, STON1-GTF2A1L, VPS53, GABRB3, ASB5, CAMK4, STON1, FBXL7, KANSL1L, TAFA5, DENND2A, BTBD7, ANK2, HACL1, UTP20, ADAP1, NAF1, ADGRD1, KCNB2, R3HCC1L, CANT1, ZNF831, HIP1, SPINK14, FBXO42, SH3GL3, PKHD1, SHANK1, WDFY1, SLC6A12, PRB2, PCGF3, HAO1, NCK2, DIS3L2, ATP6V0A2, ZSCAN5A, JAM3, TMEM74, N4BP2, MECOM, ZC3HAV1, ZDHHC2, MYT1L, MC2R, PIP5K1C, VPS13C, TLCD5, TSHZ3, CNNM2, RBM17, TMX2, CLASP2, APP, SLC15A5, CFAP47, TSGA13, RBMS3, TMEM87B, YBEY, SEMA3E, SEC23A, PITPNM3, SLC25A21, UBE2D4, FBXL13, ICA1, HPD, LMF1, EPDR1, NCOA1, ANGPT1, SDCCAG8, LRRC7, TXNRD1, CACNA1B, OLA1, UBE2E2, CABCOCO1, PIGZ, FCGBP, RAB40B, KCNN3, AP2S1, KIF26B, ARMH3, CACNG8, TP73, KPNA1, SPTLC3, TPD52L1, XYLT2, SORBS2, UNC80, CNTNAP5, CSTPP1, LINGO2, SLCO1B3-SLCO1B7, ANK3, PDE8B, OGFOD3, TMEM184B, NFATC1, WDR27, DAGLB, PRKAG2, DNAJB6, ULK1, EP300, BIVM, NXPH1, CLEC17A, PSD3, MAP3K7CL, TJP2, CPN2, TTC7B, KIAA0753, SGCZ, METTL16, ST6GALNAC3, TPTEP2-CSNK1E, DGKI, PRR5L, LIPG, FAM13A, NLRP1, NUDT3, CD5, DNAAF8, CHLSN, ADGRL2, MTPAP, THAP4, PRB1, PRH1-TAS2R14, GRK5, PPFIA2, SATL1, FGF13, PACS1, DYSF, RIN2, NCK1, TTBK2, PRAMEF4, DNAH9, OPTN, SEL1L2, COL5A3, SHANK2, LRFN2, SLC9A7, MEGF6, NELL2, ATP6V0A4, TCERG1L, IL21R, MARCHF10, DNAJC25-GNG10, RSRC1, ADORA3, CMSS1, AAGAB, BAGE3, ZFYVE28, PXYLP1, DPP10, CNTNAP2, ADPRHL1, LIN7A, DCDC2C, ARHGAP28, DLG2, CAMTA1, GRAMD4, GPC5, PKNOX2, ROPN1L, UMODL1, RFX7, DOCK5, WWP2, RSU1, DCBLD2, ATXN3, MROH5, ERO1B, ODAD2, PLCB1, NRXN3, ARHGAP26, CHFR, MAPK8IP3, TSHZ2, CNBD1, SNX1, MICAL3, ZNF595, CAP2, LRRC69, KRTAP4-9, GRM7, CMYA5, PXDNL, TPO, NF1, MAST4, EPC2, KIF1A, COL6A1, PCMTD1, CPS1, NCAPD3, SEC14L3, C1orf87, KIZ, ZNF618, TMEM120B, MCTP1, TECTA, KIR2DS5, UNC79, MPG, LFNG, PPFIA1, ETV7, NTM, TMEM117, KDM6A, GTPBP4, MTCH2, PARP14, CSF1R, KRTAP1-1, TTLL10, ANO3, SPATA24, RUVBL2, SFMBT1, STAU1, NOL4, ESRP1, DIAPH1, NEU4, ADCY5, GABRG3, MAN2B2, ADAMTS2, SMARCC1, TLR5, ABCA1, RAB3GAP1, KRTAP4-12, ERC1, PCMT1, RBFOX1, SLC2A14, ZNRF3, UNC93A, GREM2, TSPAN10, COL22A1, EHMT1, GOLGA6L7, XPR1, CHST12, GPR149, KIR2DS3, CDC20B, ARMC8, ADARB2, WDR7, ATP2B2, PRDM16, GRTP1, SVOPL, FARS2, CFDP1, CYP7B1, SLC12A7, EPHA5, ITGB2, TMIGD3, PNKD, IL1RAP, NBEA, SH3RF1, ZGRF1, TMTC1, MYCBP2, U2SURP, IGLON5, GUCY1A2, ARHGEF18, TOGARAM2, KIF5B, SAMD4B, CORO7-PAM16, KIR2DS2, CHCHD3, ZZZ3, UBE2K, CALN1, DNAH11, MYO7A, AFF3, BBS9, LINGO1, ELP6, MCF2L, F7, ZBTB45, THSD4, ITGB5, ADAMTS17, SUGCT, IRAG1, RARB, CYSTM1, D2HGDH, DYM, KCNAB1, KDM4B, FHIP1A, DOCK8, MYOM3, SCUBE1, RNF150, CHD6, CYP51A1, TMEM225B, QTGAL, SMYD3, MOB3B, SPMIP3, FBN3, SLC2A5, RASSF3, COL28A1, GPC6, PSME4, COL6A2, PTPN9, ST20-MTHFS, ATRNL1, TMEM156, MAGI3, ZNG1B, NBEAL1, CHID1, DLGAP4, LRP6, DACT2, ANKRD55, PDZD2, ADAMTS6, OPCML, PCBP3, ARHGEF10, ABL1, PPFIBP1, MUC4, RNF103-CHMP3, CFAP46, ARHGDIB, KIR2DL4, MAP3K21, AHRR, SORCS3, KRTAP4-7, STK4, RAD51B, POLR3B, COL25A1, PPM1H, ZBTB7C, RPH3AL, FAM161A, COL23A1, EVC2, SIPA1L2, FLG2, ENTPD2, GARNL3, SDK1, LRMDA, ZNF492, MRPS9, OTOGL, UBR2, EXOC2, KCNH7, DUX4, ZNF729, MCCC2, TPR, SHC2, PNPLA1, SNED1, ESYT2, GATAD2A, GOLGA8A, MALRD1, FMNL2, KCNAB2, COL19A1, TLN2, MTMR6, ZNF227, JMJD1C, FGF12, ZNF652, LMTK1, STYK1, RASAL2, STIL, NRG1, SOCS7, TMPRSS11F, IL1RAPL2, ZNF333, EYS, ST6GALNAC5, ANKS1B, DPP6, C8A, FBXO34, PDE1C, PDIA6, ARHGAP10, DZIP3, FREM3, ACKR2, TNR, ITGB3BP, ROBO2, GALNT9, AUH, LOC102725023, RNF212B, MUC6, DNAJC25, NCF4, SNTG2, CRY1, ZNF713, GLRA3, SMOX, ABCC2, TIAM2, PRR16, INTS1, ZNF124, ZNF229, PSPH, CRPPA, NWD2, ENOSF1, ATP2C1, HS3ST2, SLC27A4, GNG2, ANO1, IQSEC3, MOXD1, CAPN11, ANKRD36C, NUDT4, KLHL29, GLIS3, FAF1, PTPRN2, MUC22, SOX6, THADA, KRABD5, TRIM67, FAIM2, KRTAP9-7, KIF14, ERC2, ANKRD28, MYCBPAP, RCOR1, FMN2, SUPT6H, DECR2, NEDD4L, BCOR, GAS6, FER1L5, PLCL1, ACVR1B, NUBP1, TAFA4, PADI4, GPR156, PHACTR4, ADGRB3, FSTL5, UPK3B, PDE4A, TBCD, CCDC30, TMEM190, THBS2, GSTM5, COQ5, HDAC4, TMC6, SLC9A1, MGAT5, PLEKHA3, RSPO3, VSTM5, TMBIM4, CSK, PUM3, TMEM163, APLP2, ZIM3, DGKD, DEUP1, AGRN, ERICH1, KIR2DS1, RNF213, NUP160, DLEC1, SLC35F3, MORF4L1, PIK3C3, CERS6, LYPLA1, RBMS2, RDH10, PPP6R2, IFFO2, ABR, IFT57, TTLL4, DCLK2, KCNIP4, MCF2, PPARG, MYT1, ITPR1, ALDH3A2, CLASP1, NIN, DST, UVRAG, MCM8, HSD17B3, PLEKHB2, NINJ2, SGTA, LGR6, FAM120B, MEAK7, STRN3, CFAP92, ATAD2B, SIL1, CCDC60, RTEL1, HPSE2, IPCEF1, EGFR, ZNF827, DISC1, COL18A1
